Paper: PMC9052922 (part 4 of 5)
Source: Rummagene, which extracts columns of genes from supplementary tables. Genes are given as human symbols even where the study used another organism, and not in the table's order.

Column: 2020_267096_NAPOLI_TABS7_SUPPL.xlsx-Crossed-Analysis-genes_associated_to_eRNA_MACS_and_SPP
Genes (1754): NRSN1, SLITRK3, PPP1R2C, COX16, SOX14, MAP9, RANBP3, TNKS, TMPRSS12, PRKAA2, PSAT1, ATRN, ABCA1, LHX8, KDM6A, DPP6, MRO, SAMD9, ELAPOR2, BRINP3, AFF3, BLTP1, NCALD, CDH26, AHRR, DACT1, LRRK2, ICA1L, RBMS3, GASK1B, ANKRD17, TMEM108, STOML3, KCNN2, KIAA1217, OTOGL, AP4E1, PPP1R2B, MCUB, MTSS1, HTR4, CCDC68, SMAD2, INTU, MCF2L2, ZNF175, TICAM1, VWA3B, FAT4, HACD4, NPY, RANBP9, ATL2, CAMTA1, FRMD4A, CHRNA9, TRAF1, POU6F2, AFG2A, PAK6, ATR, GATA3, NCKAP1L, NUP35, IRS2, CNBD1, EGFR, SMYD2, CCDC80, ADGRL4, C9orf72, DNAH11, GRM5, CHN1, SCFD1, POU3F4, CEP128, SMIM20, LRRN3, TRPM6, RIPOR2, GAREM1, FAM135B, FGD6, PLCB1, PLCH1, PHF3, AP3B1, TTLL5, RALYL, TMTC3, CPNE8, KCTD18, CBFA2T2, SI, TRIM2, PDE4B, HENMT1, SLITRK6, HGF, GARNL3, PLOD2, TRAPPC9, HSD17B4, NIPAL2, TANK, PGM3, TSPAN5, ETV1, BTBD7, PELI1, CDHR3, PHLPP1, CSNK1G3, CA8, OSCP1, TFAM, HDLBP, COMMD1, C12orf71, PLCL1, CHL1, LCLAT1, FHIP1A, HEY1, DERL1, PTGS1, ETS1, GRM7, ZFX, CDRT4, HIGD1C, ATP6V1H, SETBP1, SFRP4, HS6ST3, IKZF2, HERPUD2, ZNRF1, HMCN1, YAE1, UVRAG, PI4K2B, POU5F2, CACNG5, HSDL2, PDE7B, MTREX, ALDOB, NIF3L1, FSTL4, FGF14, DCN, ELAVL2, CLVS1, PRMT3, FBXO33, CNOT6L, PPP1R12A, RAD51B, CADM2, HINT1, ART3, UTRN, ARTN, KCTD3, SNCAIP, METTL15, LMNTD1, GUCY1A1, NSD1, CACUL1, CDCA7L, DIPK2A, CSMD1, ZFPM2, OSMR, PSMB2, LPGAT1, NDUFV1, OLFM3, FOXN3, RO60, NKAIN3, FNIP2, DDX1, EMB, MRPL13, PRKG2, NUP153, ODAPH, LRIF1, GCA, CSE1L, SESTD1, LHCGR, VIT, HHIP, CCNG1, CA13, CENPE, GBA3, FNTA, PDGFD, LRATD1, DCSTAMP, GLS, MAP3K20, STAMBP, TSPYL6, RNPEP, PLA2G7, DISP1, DZANK1, YWHAB, ATP10D, CAPN3, GPR85, DOCK4, RGS18, ODF1, ITGA1, LRRFIP2, GABRG1, MTUS1, CCDC54, DYM, TFPI, GALNT2, DLGAP5, TLK1, LRPPRC, SLC39A10, TDRD3, CACNB2, TMPRSS11E, NPBWR1, ANKRD30A, DGKG, DNM1L, HACE1, CRACD, HTR1E, SENP1, DDX20, SYT14, NAF1, GCLC, AAMDC, RAB28, MDN1, RRP9, MCTP1, HLA-B, ZNF608, SPATA31D1, NRG1, SH3GL2, MZT1, TSC22D2, DYRK2, CABIN1, COPS9, WASHC5, KCNK9, TOX4, SH3BGRL, PCTP, TMEM68, TERF1, SLC30A5, OSBPL8, CPS1, HMBOX1, DBX2, GJA3, GRIP1, CPNE4, CCSER1, RRAGD, KLF5, ABCA8, ZNF675, SEMA6D, CHODL, KAT6B, MINAR2, SUCNR1, PUS7, ZNF785, ARRDC3, STT3B, STAT4, SS18, IMPG1, NELL2, OR4C15, CC2D1B, ELP6, DAB2, STAT5B, NCAM2, CREB1, RBBP6, DTX1, PAM, RAG2, C8orf48, DGKB, CENPW, NUDT12, WDPCP, PMAIP1, FBXO48, TBX19, UBE2E3, IRX3, GNG11, SLC1A2, DPP10, ENKUR, CNTNAP2, BBX, RRM2B, TGFBR2, WNT16, GRM8, HS3ST5, KLHL14, MAP4, KCTD12, AMY1A, GAP43, RANBP17, AFM, CNTNAP4, UFSP2, ANXA10, STRA8, NOL7, QTMAN, BRD7, TENM2, POTEA, RGL1, DDX53, PPFIBP2, MNAT1, FTMT, SIRT1, TMEM161B, CASP12, FHOD3, SPANXN4, APBB1IP, MAP7, MON1B, LRP1B, IL7, ITGA4, NIBAN1, RND3, RTP4, ADGRV1, FRMD4B, PRELID2, CDK6, BMP5, CEP83, NRP1, PI15, FILIP1, MED30, BAZ2B, ADAM29, NHLRC3, VRK1, SMARCD3, MOBP, SPATA16, TMEM38B, LPL, EOMES, SKOR2, TOP3B, LYST, KIF21A, FZD1, CACNA2D1, KPNA4, FSIP2, SNORC, CFAP299, STPG2, PLSCR2, TFAP2D, CPXCR1, ACVR2A, SDHAF3, OR4K14, NOX4, DMRTA2, CCPG1, CNTN4, NR1I2, NETO2, NUMB, PIGC, TECRL, TUT7, PDE7A, PDHA2, REL, PDE11A, TMTC2, YTHDF3, ARL15, SELENOK, MPEG1, UBE3D, ANKS1B, ERICH3, TRPC7, ZNF823, PKN2, LRRC7, DIRAS2, NEK10, PCDH7, SEMA3A, KDM8, GNAI1, SCIN, KCNK12, ABRA, DENND1A, MADD, SLN, IL12RB2, MUCL1, TM4SF1, MAGI3, L3MBTL4, SRSF10, TMPRSS15, MSGN1, GPR22, FGFR4, RAPGEF5, KCTD16, NMB, SGCD, GLYATL1, SCLT1, WAPL, POU2F1, AREG, ABI3BP, CDK17, SLC22A15, ABCC1, C1QTNF3, FAM13A, TRIB2, GPR37, LRRD1, E2F6, NCAM1, TANC2, DLG2, SLCO6A1, MPDZ, SUMO4, SRP14, NAMPT, DOCK7, TMEM171, DTWD1, FGF12, DSG1, PID1, HEATR6, ACTBL2, PPM1B, PTN, COL11A1, EPHA6, LRRC1, TNS3, FIGN, DCD, RAB3IP, PLPP3, POT1, BCLAF1, IPMK, RAPGEF6, SEC22A, LMNB1, ARID1B, DCLK2, MACIR, DNAJC3, POU5F1B, GLI3, KCNK2, CGGBP1, AGTPBP1, CCNH, CCDC6, SNTG1, AQP4, NRG3, OR1L6, MYRIP, LUM, WIF1, ZFP62, ERICH4, NUDT6, PPP2R3A, ZNF236, USP25, BICD1, PEX2, MTX2, INPP4B, SIM1, NAA20, SNAPC1, SHB, RPTOR, NLGN4X, ZNF326, AGBL4, B3GAT2, TEK, OR5K3, HKDC1, CAND1, PGAP1, FANCD2, DEPDC1, GATB, OGFR, MARCKS, TUSC1, GPALPP1, ABCG8, RGMA, FAM8A1, TBC1D9, CHD2, LRFN5, ABCB5, SLC6A15, MET, DNAAF10, SEMA6A, AUTS2, RERGL, SLCO1B1, SPAG16, ZBTB49, SEL1L, DIP2B, SRSF11, ENAH, STMN2, PHACTR1, KCNC2, TACR3, SEMA3D, CHORDC1, DCC, RABGAP1L, FREM3, SP3, SQOR, ID4, ATF7IP, TFEC, LYSMD4, COL5A2, ZNF616, NR2F2, PTPRD, SPAG17, MACROD2, TENT5A, TMEM229A, CAP2, SOCS5, DSC1, GSDME, SLCO3A1, PLAAT3, FAT3, MTTP, SLC4A4, SHC4, CALB1, TMEM106B, CNTLN, CTNNBL1, BRINP1, C1GALT1, PTPRM, PHKG1, CSMD3, OR9G4, HNRNPD, EFCAB3, TRDN, GRID2, CCDC59, THSD7A, PLPPR4, NCAPG, ITSN2, TAFA2, TENM3, GPR65, PAG1, VPS41, MDFIC, ZNF521, GOT2, ARPP21, GAD2, MAT2B, HTR3E, TNIP3, LRBA, TBC1D31, RALGAPA1, GRIN3A, CAMK4, QPCT, LRIG3, MC4R, LRRTM2, RIPK4, PFKP, UGT8, PPARGC1A, UCP1, FDX1, CLEC2D, TXNL1, ZFAT, CTNNA2, ZGRF1, C4orf33, POM121L12, WRN, MED26, SYK, TYRP1, GPD2, RUBCNL, EXOC4, LMO7, KCNQ5, UBE3A, CHSY3, DEF8, ZC2HC1A, NEGR1, TEX47, CDH8, MIS18BP1, SPPL3, LRRC4C, NEDD4L, XPO1, KCNS3, EFNA5, OR2H1, PCDH17, TMEM117, GYS2, SLC28A3, P4HA1, MFHAS1, LAMC1, HAS2, TIA1, SCCPDH, GNPDA2, PAK5, UBE2J1, HMGCLL1, BBS9, KLHL4, FZD5, ZBTB18, GALNT13, UBQLN1, CLDN18, CYP7B1, FNDC9, LAMA2, AFF2, VEGFC, TBC1D5, GJD4, SMARCAD1, RORB, COMMD10, TEC, LIPI, HAO1, BNIP3L, NKAIN2, AXDND1, PTBP2, MAGI2, CCDC71L, EPB41L1, GPAT3, ERCC6L2, KCNJ2, ABCC4, PRICKLE1, STAT5A, CEP112, MRTFA, LRIG2, GALNT1, VPS13B, RASSF8, DIAPH3, CBLB, CYTH3, TDRD7, RAB38, RPL5, EFR3B, ZFHX4, OR1F1, ALPK2, DLEC1, DNAH14, SLC40A1, ACACA, RAP2B, HABP4, GPCPD1, DDX42, HIVEP3, STAT1, DENND5B, PCNP, THSD7B, ZPBP, NAV3, PRMT6, GMNC, PPM1F, GOLGA6A, MANEA, SOX6, RNGTT, CASP3, CD226, BPTF, RGPD1, SYT10, COL4A1, ENPP2, DACH1, SELL, RUNX1T1, COQ2, C8orf33, TRAM1L1, DTX4, RAB2A, MGAT4C, WWTR1, TMEM168, FBXO10, SLC24A3, ATAD2B, TMPRSS11D, TMPRSS11A, TTN, FAT1, GABRG3, UBE3C, RFX3, PCDH11X, DDAH1, DPYD, RFPL4B, SYF2, FGD4, DPY19L2, RASEF, KHDRBS2, FRYL, MAB21L2, PDE4DIP, COX7B2, GGACT, CHD9, LRRC66, SLC35A1, KCNIP4, SPOCK3, SLC44A1, MMUT, GFI1, ANKRD7, MRTFB, FBN1, LRRTM4, GPHN, TOP6BL, GNAQ, RGMB, TXK, CWF19L2, OBI1, NPHP3, TBC1D22A, OGFRL1, SIAH1, PALLD, KLF3, ADAD1, LUZP2, KCTD4, GNG5, SLC6A6, JARID2, UNC5D, SYT1, IL12A, CXXC4, RSL1D1, KCNV2, PDE4D, SPEN, SNCA, DMRT2, TBL1XR1, CLIP1, RB1CC1, EYS, QPRT, NEK7, NCR3LG1, GINM1, MLLT3, ULK2, DIAPH2, C12orf75, TMEM26, KCNT2, NLGN1, HTR1A, CEP192, GRIA4, ADTRP, DCTN1, ARL14, SSBP2, CA10, CCDC171, CYP7A1, TBC1D23, ASAP1, ACTL6A, PARP8, PAPPA2, LDAH, ONECUT2, USP32, BHLHA15, ARMC3, DSCAML1, COPS8, SELENOT, PPP1R3A, AKAP13, LRRIQ3, NMNAT3, IDE, ARAP2, CPSF6, SETMAR, TPRG1, ZNF532, SOX21, TGFBR1, VTA1, NREP, TET2, YWHAZ, EPS8, SBF2, PTPRO, NRXN1, SGPP1, TMEM65, TRPM3, MYCN, CTSC, PTEN, ATXN7L3B, PDCD6IP, CEP126, CAV2, MEX3B, MITF, EVA1A, DENND2B, LDHB, LSAMP, PPP4R3B, EPHA5, NAALADL2, TBX15, NWD2, PBX1, EHBP1, SPRED1, KITLG, RDH14, OTOL1, ADAMTS3, PLCXD2, CALN1, MID1, PLA2R1, PDE5A, DIS3L2, CEP120, PDGFC, ZPLD1, NTN4, ZBTB10, TOX, TMCO5A, RIMS1, VPS8, MYO5A, PTPRB, UNC5C, CCDC179, RBFOX2, ONECUT1, TP53BP1, EXOC5, CENPC, ST8SIA4, OPRPN, NDST4, TSN, GPR141, CFAP20DC, SACK1B, DMD, PRDM9, CNTN1, MCC, TMEM135, RPA3, SYNE2, APP, C1orf198, SLC3A1, IGFBP7, REEP3, PGR, SLC2A13, SUCLG2, ARHGAP10, GRIK4, TYR, EXOC6B, PUM3, TASP1, KIAA1328, TET3, EPHB1, MAN1A2, COX15, LARP1B, SPRY2, PTH2R, NRN1, CUX1, NKX6-1, PRKACB, FZD6, SMURF2, PTCHD3, ADGRB3, C7orf25, ADGRL3, PDE1A, LSM8, IGSF11, RUNX1, MYF6, CLINT1, COXFA4, ZNF776, PTGS2, ANO3, NFKB1, ENDOG, HAO2, CASP8, GADL1, SLC38A4, EIF3L, KIF26B, AOPEP, UBN2, ENOX1, TRIQK, NFIA, DLGAP1, WBP2, CPOX, RCSD1, UNC13C, PPP1R16A, HERC1, KHDRBS3, TRAT1, CDH18, RIT2, TXNDC16, PRG4, GALNTL6, DENND3, FANCL, FNDC3A, PYDC2, TBX18, KIDINS220, COL6A6, PGRMC2, CDK14, ITPR2, CYLC2, PXDNL, JAZF1, GSPT1, DTNBP1, SPSB4, WDTC1, DAB1, ARHGAP21, TSLIG3A, ILDR1, KCNV1, VWC2L, NALCN, CHD7, ABHD17C, SP100, H2AC1, CYLD, GPC6, TENM4, KPRP, DCDC1, SNX13, ZNF804A, PDZRN3, AHCYL1, TEX9, KCTD8, KCNE4, PRKCA, POC5, NAP1L1, YPEL1, SLC12A2, GRM3, FSD1L, KHDRBS1, CDC42EP3, DTHD1, CASK, PPP1R8, WDR75, SRGAP1, EEPD1, CADM1, ADAMTSL1, PHLDB2, PPP2CA, SLF1, EFR3A, ANKS1A, SOX11, SST, HS3ST1, PRR16, MSI2, ETAA1, UBE2E2, UBE2U, MTRR, RPS6KC1, WDSUB1, HIP1R, TRIM36, HTR2A, KLF12, SLC7A14, PPP2R5E, CAVIN4, CDKAL1, COBL, PLSCR4, XDH, STK24, ZNF398, GDAP2, SOX5, SSUH2, FRAS1, SLC10A7, SESN3, CCDC190, WDR41, PRR20E, ARSB, HNF4G, LRIG1, ADGRL2, CABS1, ATXN7, NOL4, KLHL1, RNF17, CNKSR2, ALDH1A3, MDM4, RPA4, SENP2, NRXN3, CLCC1, KLHL32, RASSF9, KIN, DENND1B, SLC13A1, KCNA4, FMNL3, PDLIM5, SLC2A9, B3GALT2, PLCG2, KCNH8, STXBP6, AGR3, CARMIL1, MYO1D, RGS6, EFHB, CAPZA3, PALM2AKAP2, PRIM2, SLC9A8, DST, RAB11FIP4, ADAMTSL3, FAM170A, RAPGEF2, LOX, CDH2, TSC22D1, ZNF777, GREB1L, RGS7BP, GXYLT1, PPP1R9A, DCDC2, JPH1, MXI1, ILRUN, RAD51AP2, SMCO3, TCP11, MBL2, CRADD, FBXL13, CETN3, ZBTB44, GPM6A, TCF7L2, KCNS2, OR2M2, CHD1L, TMEM232, KMT2C, REV3L, KCNQ3, LARGE1, SLIT2, BRINP2, VPS54, ATIC, PCDH10, NEUROD1, ZHX1-C8orf76, DCT, PDZRN4, DDX60, DAOA, NSL1, CYP2R1, SCAPER, DOK5, COX7C, LLPH, MMP16, RAP1GDS1, SPIN4, PABPC1, OR4E2, ACAP2, NBAS, SPATS2L, DYTN, MME, CPQ, ACTR3B, CEMIP2, PIGK, LEPROTL1, CCDC160, AHCYL2, ARHGAP15, RPL22L1, MPRIP, FLRT2, SYNE1, SLC17A8, ASB3, CDC50B, CADPS, LYPLAL1, LDLRAD3, SCHIP1, HTR1B, SLC44A5, THSD4, MC2R, NELL1, ABL2, RPE, AGTR1, SYNM, STAM, PTCHD4, FCHO2, SUGCT, ALCAM, MEP1A, ZIC1, C5orf63, DAAM1, MEF2A, SORD, TPGS2, MIB1, PRDM8, BBOX1, PTPRZ1, PIK3AP1, PARD3, GRIA2, CYTH1, DLG1, ANO10, DDX18, LEKR1, TOMM20L, GLYATL2, PPP1R3C, TAC1, GTF3C6, BCKDHB, ITGAL, CDH11, PPP5C, EXT1, FAM107B, DTL, PCNX2, SLC8A1, FAM186B, MATCAP2, TMEM45A, FAM110B, IL20RB, SLC35E3, XRCC4, RASA2, ZSWIM6, SATB2, MOB4, EPHA3, SLC38A2, PBX3, ANKRD6, ST3GAL1, PRKAG2, SLC9A9, FOXQ1, WDR72, SULF1, PRR20D, FNBP1L, KLF2, PLXDC2, LIN9, BET1, EIF4G3, SP4, STOX2, CHST9, DOCK3, TMEM131, PIP4K2A, CDH12, HOMEZ, PDE3B, ARL4A, AGA, OR13F1, DTNA, MACF1, OR52A5, ZNF688, DEPDC5, HNRNPA3, CD3D, RPS29, C8orf34, GPR26, DNAJC28, NMUR2, ARSJ, PTPRQ, MSH2, SDCBP2, C6, ZNF189, ZNF487, CEP350, RSPO2, ZNF735, HNMT, AHR, CDYL, MKLN1, MTHFS, CHN2, OR2A14, GIMD1, DCK, WDR70, PIK3R1, ZNF470, VAV3, MUC17, CRHR2, DPYSL3, CCDC178, DOCK9, TNRC6C, AK3, LNPK, GALNT15, IRAK1BP1, TRIB1, FSHR, GNAT3, UBR3, SREK1, SNX9, PKIA, CTXN3, EYA1, TINCR, UGGT2, GNPTAB, SETX, PCDH15, SLCO4C1, PCDH18, CFAP44, RAB3C, ZFP36L1, VWC2, NALF1, WDR19, PHYHIPL, CBLL2, BMPER, TBC1D32, NFIB, ARHGEF3, KIF27, DESI2, METTL9, GUCY1A2, UBE2E1, IL6, SOS1, RPS6KB1, SMARCA2, LRRTM3, CRCP, ARL6IP6, TIPARP, HEYL, DAZL, PIK3C3, GNB4, KLHL29, COL25A1, ECT2, MMADHC, MCTP2, TLE4, NCOA2, GABRA1, GPX8, HDAC9, MDGA2, PTPRJ, CSTF2T, TRPS1, RNASEL, PLXNA4, TSPAN12, CNOT6, SPP1, CDCA7, CAAP1, ZNF311, AKT3, CWC27, PLA2G4A, GK2, C13orf42, SRRM4, CREB5, PTPRK, MYBPHL, CPA3, ZGLP1, RUVBL1, RP1, FIP1L1, NMBR, CRYBG3, KIAA1958, YBX3, RAB5IF, ANTXR2, PIK3C2G, FAR2, PSEN1, CCDC60, ERP44, DUSP26, KCNG3, ADCY8, ZNF446, TCERG1, SYT4, AKAIN1, GRIK2, PRRC2C, PLET1, ZIC4, DSC3, LRRC3B, CLASP1, HDGFL1, SLC43A2, C11orf87, ATP23, MEOX2, TTK, SH3GLB2, BARHL2, DCAF4L2, SLC26A7, CHST2, KNG1, UBE2H, PEX5L, HIF1A, CNTN6, ANXA1, CDKL4, MPHOSPH6, TNN, CBLN2, VRK2, FAM76B, PRPS1L1, ANP32D, PARM1, ANKIB1, POSTN, LRTM1, SLA2, SRBD1, MYO16, LRGUK, CCDC85A, SCN11A, MFSD1, FAM241A, SIL1, BANP, VGLL3, SNX16, KBTBD8, SYNPO2, TCN1, SLC24A2, SH3YL1, TLCD4-RWDD3, SPIDR, CCBE1, MYT1L, FAP, RNF216, GBE1, MFSD2A, MAPK10, ENTPD8, PAXIP1, LTBP1, CNTN5, TMCO2, LINGO2, DYNC1I1, TBCEL, FCGR3B, ZEB2, MELK, IGF1, LY86, GRXCR1, PCYT1A, C18orf54, SPRED2, KDM3A, POU4F2, ZBTB20, ANKRD26, FOXP2, SLC30A8, SAMHD1, KCND2, GALR1, OTUD7B, GABRG2, ACO1, FAM184A, STIM2, FAM174B, FHIT, TNIK, EXPH5, CD109, SUCO, VSTM2A, SLC9A1, ADAMTS17, DACH2, SEMA3E, HOMER1, SMIM30, OSBPL1A, SPATS1, MRRF, ZSWIM5, PLXNA2, LANCL1, PKD1L1, EPHA7, NFU1, EDIL3, PRPF38A, RARS2, ZC3H12D, TBKBP1, RNF13, RIPK2, GABARAPL1, ZNF385D, USP33, CYCS, BCHE, SMAD4, SKAP2, NR3C2, WDR93, SMARCB1, CCDC93, ANK3, SMC2, SH3RF1, DCHS2, MGA, HDAC1, LMBR1, SLC26A5, ALKAL2, SMYD3, PABPC4L, KCNB2, PPFIA2, STARD4, SPAM1, FSTL5, SLC35F1, TRHR, ANGPT1, PPP1R17, TSPAN3, ADAM32, EML2, RAC2, TAFA1, FOXP1, SLITRK1, ASPH, EPC1, DGKH, TPK1, HOXC13, PJA2, BRAF, CWH43, NARS2, CNR1, STK10, ADRB2, DKK2, SDK1, HCN1, PROC, OAZ2, TMEM200C, CACHD1, ROBO2, PAX6, PTX3, KLHL28, DOK6, EPB41L4A, EBF1, GOLIM4, CCNI, REEP1, LMO3, FBXO4, ULK4, TRANK1, KCNMB2, POU4F1, STXBP5L, RCN1, ICA1, PTP4A3, JADE1, PTAR1, BUD13, TMEM260, OR7G1, GALNT7, KCNJ3, SENP6, KMT5B, GPR149, OSTM1, OCIAD2, ATXN1, SLC11A1, GKN1, TEAD1, PIK3CG, PHTF2, SORL1, FAM120A, OR2J2, DOCK2, CDC14C, TLE1, CTNND2, TACR1, PITX2, TOR2A, PCDH20, ANO6, TLL1, GPC5, INTS8, CDH20, ZBBX, NRIP1, FAM135A, ZNF385B, CCDC13, TACC1, SYPL1, RIMS2, CREBBP, CPED1, USP38, MECOM, DCP2, IRX1, NXPH1, IFRD1, ATP8A2, PRAG1, SLC16A7, RSU1, ATP9B, SENP5, GALK2, ARHGAP12, CERS6, RGS2, ROBO1, SCMH1, MED28, SGCZ, DENND11, CHCHD7, FAM3C, PMS1, ST3GAL6, TSEN15

Column: 2020_267096_NAPOLI_TABS7_SUPPL.xlsx-Crossed-Analysis-genes_positively_correlated_to_eRNA_in_DLBCL_cell_lines_R_0_3
Genes (930): PUM3, MSL2, ANGEL2, CNPY4, REEP5, ZBTB35, BET1, DSN1, NUP107, CDC7, MAGOHB, TRIM66, PNPLA7, FADS2, CARMIL2, RNF170, TOM1, ATP6V0D1, MIGA2, CLIC4, TK1, CCDC88A, IRAK2, UROS, URB2, SYTL1, PFKL, FAM117A, BACH2, STMN1, CENPM, CENPT, DCAF6, NRSN2, SEPHS2, TBC1D13, PAXBP1, HAUS8, UPF3A, LIMS1, CD248, DDX54, LHPP, NXF1, CYB561D2, TCFL5, DNHD1, EDC4, ABCC5, USP13, ZNF845, SF3B1, VPS50, LUC7L2, ZSCAN18, COPG1, POLR1F, ASPSCR1, WDR53, PTPRE, IQGAP1, UBE2J1, POLR2J2, MCUB, QSOX2, ZNF573, C9orf72, POLR2G, CEP250, RBFOX2, HEATR3, ZNF789, SMYD4, SLC68A1, PTBP3, LRRC47, SHLD1, UIMC1, NAPB, DDX56, ING1, PHF5A, CIDEB, ARGLU1, ZNF212, SNX29, MAD1L1, ACTR3, NCR3LG1, RCL1, TUBGCP6, SMARCE1, HERC1, RRM2B, MFSD1, KLHL5, TP53, P4HA2, ATPAF2, TMEM79, MOSPD3, FDPS, PTP4A1, PHYHD1, IKZF2, MNT, RPTOR, PIGV, WAPL, TFDP1, RIC8A, PRPF38A, TMEM131L, POLQ, RBM26, DHX8, LAMTOR3, TRMT10B, SGK3, WDR90, TXNL4B, EIF2S2, YPEL1, HMCES, MCM7, ING3, SRRT, ACYP2, KRIT1, PLA2G15, TMX3, PAK2, ICE2, CBS, DGKA, CRYGS, PEG10, GAPVD1, COA5, ZNF34, KLC1, SMAP2, ATP6V1C1, SIAH1, SYPL1, SRSF9, CHAMP1, STRBP, SH3GLB2, PALS1, WWP1, DYNC2I2, DDX42, MXI1, FAM81A, SPRING1, PAFAH1B1, ADCK5, ARHGAP24, ZFYVE21, LRRC14, CNTRL, USP47, TAF6, WDR70, HECTD4, LRRCC1, FRMD8, CD47, PRELID3A, BBS9, FAM111A, TCEANC2, HMGN3, ARFGEF1, ATG5, NSG1, NEMP1, KIF18A, KIAA0586, SNAP29, WIPI1, MCM2, VPS35, DCUN1D4, XPNPEP1, RTN3, RAB22A, P2RY8, DRAM2, HES6, REV1, ECH1, ZNF85, CYCS, ATP2B1, POLR2J3, USP37, DBNL, TCF3, NXPH4, NDUFAF6, CSPP1, MYO5C, MME, CHAF1B, CDK13, CBLN3, CHCHD7, AGGF1, POLE3, EDC3, LSM7, E2F7, SNRNP40, MAP4K5, PKIA, TSN, PILRB, RPA1, SUGP1, COP1, TMEM156, CD79B, ASCC3, UBE2R2, NVL, USH1G, FAM217B, WDR19, ZNF507, GINS2, ZNF837, TRAF5, FAM111B, UBE2H, SLC23A2, CROT, TUBB2A, ALDH5A1, CD72, TESK1, TOPORS, CIAO3, AFF3, OGA, RNASEH2C, WDR77, BUB1B, TRANK1, MSH5, SMARCA2, PACS1, GFI1, TRAK1, ARMC6, PCID2, NOL8, PIK3R2, NAP1L4, CCDC28B, FANCG, PDS5A, PRKRIP1, NAPRT, H4C12, DFFB, ZNF761, STK26, ZNF860, CLIP3, SRSF11, NIN, HPS4, MIS18BP1, RPL32, SERPINF1, HDIP1, MARK3, SFMBT1, BCAN, SPSB3, BCL6, CEP85, TMSB4X, NMT1, NSFL1C, IFT52, MGMT, CYP2R1, SPIN4, PCMTD2, SMAD3, LTBP4, BEND4, MAPK8IP3, TMEM245, TAF15, SAFB2, RWDD2B, HRK, CCDC171, SNX2, MSMP, DENND10, RPL37, DTNBP1, IDH1, SLC4A1AP, PJVK, RNF38, GATD1, AP2A2, HACL1, FXR1, PTP4A2, DARS1, GOLGA1, QPRT, SUGP2, GUCD1, SELENOT, VAMP1, PPP1CB, KANK2, NDUFA6, MTAP, PIK3R4, PTOV1, RBM4B, AP2M1, SIGMAR1, ZHX3, SPTSSA, RANBP2, TTC14, ASF1B, STX16, WDR4, MTRFR, CDC50A, NISCH, ACTR5, AP1G1, ACAT2, MFNG, POLM, FUZ, FOXD2, MED14, SUMO3, ZNF763, XRCC3, CCDC184, LUC7L3, STK38, MGME1, CFAP119, ASCC2, HERC2, SLC7A6, PPIA, S100PBP, HMGA1, L3MBTL2, ZNG1A, ABT1, CCDC150, WDR5, UTP4, GGA2, CEP152, C19orf44, R3HDM1, CBR4, FBXL18, HAUS6, RELL1, TM7SF3, ATF7IP2, PRDM10, RCBTB2, ANKRD28, TSPYL2, HSD17B6, RBM12, PPP3CA, VPREB1, ZNF652, CDK10, SMDT1, MRPS6, EML3, PDE4C, OSBPL7, RCBTB1, UGGT2, SLAMF6, PNISR, YBX3, MCCC1, RARS2, TRMT5, DONSON, GABARAPL1, POLD2, EOGT, DEPDC5, RUBCN, DESI2, RB1CC1, HMGCR, PNN, LSM14A, KAT2A, CD81, MXD3, RALBP1, IK, SCAF11, POLR2E, ZNF589, CSTF2T, NIPAL3, PPA2, ADPRHL1, FERRY3, ZNF529, OSBPL3, SPINT2, RC3H2, ATF4, RHNO1, XYLT1, LRTOMT, ANKRD17, LPXN, PDXK, TPST2, DGAT2, TRAPPC3, STX5, NUP214, MADD, POLE2, EIF3B, GLCE, PPWD1, RBBP8, PSMA2, GJC1, CIRBP, PSMD2, PIK3C2B, DNAJA1, OSTF1, CTDSP1, LIG4, DNAJC21, TMEM267, OMA1, GLE1, TBL1XR1, ZC3HC1, TMUB2, CREB5, FKBP5, CSNK1G2, ARID4A, NR3C2, TTL, PCF11, FAR1, EWSR1, UBXN11, GNB5, PPP6R3, CPSF1, RHEB, RTN4IP1, GALT, ERP44, RNFT2, FAM114A2, WDR36, TPP2, MCFD2, UBXN2B, WDSUB1, FARSB, SLC35E1, SF3A3, NOL12, USF1, OAT, NCF1, CKLF, AZIN1, RCSD1, SETD2, ARHGEF7, CBLL1, GGPS1, NEIL1, SLC9A8, SUDS3, SNX17, TRIM37, R3HCC1L, DGKE, CCDC6, ZNF181, SYNE2, ATP5MJ, ARMC1, TMEM209, MRTFB, ZCCHC17, UCN, PRMT7, ZNF608, ACAD9, CLSTN1, TGS1, ZC3H3, STIM1, ZCCHC7, CHPT1, ARF5, PIK3IP1, PPP1R7, NEURL4, POLR2D, CAT, ZNF10, AGAP6, GLOD4, SLAIN1, LYRM7, SLC30A7, PYGO2, FDX1, CPLX1, AP4B1, DCAF8, ATOSA, WDR83, GPSM2, ZBTB42, NAT9, ANGPTL6, ELF2, CCDC77, TMEM106C, CDK19, SLF2, TUG1, UBAP2, SGCE, TCL1B, NFIB, ACLY, ZNF346, SECISBP2, ALDH9A1, VMA22, PCDH9, STK11, SNRNP200, TIMELESS, PXMP2, SDHD, ELL3, CC2D1A, GMEB2, C2CD5, TCL1A, KIZ, APPBP2, TMEM181, TNPO2, FADS3, UPK3BL1, COQ8A, ZNF83, CPEB3, TLR1, INTS1, PDK1, SLC12A9, CDC16, ANKIB1, ANKRD36B, CCDC14, RABGAP1, DCAF12, SLC25A20, BAK1, SNRPD3, LRRC8A, HENMT1, ZNF439, CABLES2, SUMF1, RBM33, SHISA5, GID8, TAF6L, RIPK3, DDX23, PRKAA1, AFMID, GLMN, PRKDC, DAAM1, SCRIB, FBXO21, JPT1, RFC1, AGFG1, ZSCAN16, SIRT2, SRRM1, NECAB3, RAD23B, LRRC57, CLTA, UBAC2, EPM2A, PHF20, CENPC, MCM6, CAST, KLHL21, DIS3L, SOBP, PUM1, NSUN5, TECR, ECI2, UBE2G2, UCP2, VCPIP1, HAUS5, PTK2, PXMP4, ELF1, TADA3, SCFD2, PPIG, POLD3, TUBA1A, DMAC1, ELP6, MRPS10, SCAMP5, TRAPPC10, MS4A1, PKNOX1, MKNK1, RPRD1A, ECT2, TRABD, SAV1, BABAM1, MRPS25, KPNA5, MRPL32, APAF1, ALS2, ACACA, TCF19, AFF2, SLC29A2, ALOX5, NMRK1, EIPR1, NFIA, NSMCE1, PTPRF, STARD7, MAP4K2, NUP160, RPA2, PPP1R13B, KDM4C, FCGBP, SAR1A, STX12, PCNA, PLEKHG1, PARP1, MEN1, SGSM2, MAPK1, USP16, MTERF3, RUMY1, CEP192, PPP2R5A, ASB1, IARS1, GON7, ATAD2, NFATC2IP, PSME4, CD52, FAM120A, CSTB, MAML1, RANGAP1, RNF216, SMC4, SREK1, RITA1, CHI3L2, DDX17, ZDHHC23, PIK3AP1, SPMIP6, HSDL2, DCAF11, NAA16, SHISAL2A, NUDT14, TEF, TOX4, HMGN2, H4C11, DHRS12, HCST, SMAP1, VIRMA, ACTL6A, CEP44, GATD3, OR13A1, NMNAT1, ZMYND8, LCK, NEK1, POLR2K, USP49, NCOA3, MKLN1, AP2A1, SLC25A17, KLHDC3, MAGED1, SLX4, VAV3, GABPA, ANAPC13, RIMKLB, RECQL4, TMEM64, TTC13, LEF1, SIK3, ASTE1, PHF13, MAP4K4, RBM38, AKAP8, SAPCD1, SLC35A1, NCAPG2, BTF3L4, PHIP, PDXP, DNASE1, RDH10, ZNF875, RNPC3, TRIM33, EHMT2, NUDT21, GPR180, GCAT, CARD8, CCHCR1, SRSF1, GLYR1, SMAD5, ZNF84, RHOA, ARHGDIB, CAAP1, KMT5A, IWS1, COPS5, PDCD6, BRK1, WWC3, DCP2, CLASRP, TMX4, E4F1, ERGIC1, BIK, LZTFL1, PPM1F, STK36, IQCC, CDK5RAP2, KLHL18, MAU2, RPP30, STX10, ADAT1, FAM221A, RPS6KC1, HCN3, TNK2, FAM107B, RPL15, PEX1, MTFR1, PDE7A, ATP6V1H, PSMD9, ATP11B, PHGDH, RNF41, RRM1, LRWD1, TRIB2, MPHOSPH6, STRIP1, PLGLB1, MELK, CLASP1, IFFO1, G2E3, PXK, TRAK2, NAXD, GXYLT1, SH3YL1, HMG20A, TAF1C, CHD7, ADD3, SPTLC2, CDKN2A, MED25, BNIP3, APOL3, C3orf62, CSNK1G3, ING4, KIF24, LRRC8D, SLC43A2, NELFCD, PTAR1, ORAI2, KIF20A, ACO1, C6orf120, MASTL, ANKRD20A1, PARN, KCTD18, PRKCA, RINT1, ALDH8A1, MAPDA, RPP25L, ERP27, GFOD1, TTPAL, DXO, ANKRD46, ADIPOR2, COPS7B, CRAMP1, MKRN1, RNMT, LARGE1, ABHD11, SHMT2, KYAT1, ZNF680, SARNP, NCAPH2, ZNF514, ITGAL, PIN1, GART, GUSB, SHARPIN, C11orf58, ZMYM4, PI4KA, YARS1, NIFK, RGCC, MGAT3, PRRC2B, PLAG1, VNN2, TRMT10A, CDIN1, ALAD, SF3A1, RIPK1, FAM8A1, SNX1, XRN1, RSBN1L, NLK, FBXL12, TBC1D10A, MACROH2A1, H3-3B, EEPD1, ZNF248, RMI1, LMF2, CEP63, DPH6, DCTN3, WDR81, C2orf68, LPIN1, TULP4, TMEM44, GNA11, TGFBR2

Column: 2020_267096_NAPOLI_TABS7_SUPPL.xlsx-Crossed-Analysis-genes_positively_correlated_to_eRNA_in_DLBCL_patients_R_0_34
Genes (1096): COQ5, H2BC21, EXOSC7, MRPL50, DEPDC5, BBX, SMC4, ORC5, FBXO4, SRSF9, CENPF, RBM4, EXOSC8, PCNA, MCM5, MRPL48, AASDHPPT, MCM2, TMEM243, PIGW, TOMM34, MPHOSPH9, NUP43, HS2ST1, NAP1L1, ACD, PSMC3IP, RTRAF, ST6GAL1, SUV39H2, MCM10, RCC2, SC5D, EIF4B, RO60, MDC1, HAUS6, SYBU, BCL7A, TNFRSF13C, TFAM, COPS8, RBBP7, ZBTB25, EIF2D, RPS23, MTMR1, INIP, CTPS2, POLD2, MT-ND6, ZBTB44, EFCAB7, RRAS2, SDE2, CHD1L, STAG3, IARS1, WDHD1, PSIP1, HAUS2, ILF2, EID2B, RAD9B, HNRNPC, POLR1F, APOM, PXDNL, FSAF1, MCM8, USP7, RPS8, LYSMD2, STAG2, IMPDH2, SF3B6, PPP6C, CKS1B, STARD7, SOD1, NPAT, COX15, CTNNAL1, MIS18A, FCRL1, RPL21, TMEM106C, SASS6, NOC3L, PIGA, DCK, PARP1, VPREB3, CNBD2, TGS1, GLRA3, WEE1, DSN1, C2orf76, CCT7, RPLP0, ACADM, FBXO30, NONO, EIF4A2, HELLS, KLHDC2, HTATSF1, CDK14, MCM3, YEATS2, KIF2A, BRAP, BAG2, CEP57, CBFB, AHSA1, MIS18BP1, TEX9, GTPBP10, PRC1, PRMT5, SMARCB1, UBTD2, PAPSS1, NUP188, PUS3, RBM4B, SRSF1, ZC3H10, SPIN4, NCAPD3, XRCC2, TOP2A, XPR1, GON7, ZNHIT3, LAGE3, CENPQ, NCBP1, PCLAF, ZFP62, ZNF346, SUZ12, RBBP4, GPN3, CCNA2, TMED8, NVL, WASHC4, CDC6, NHP2, FBXO5, ZNF232, OGG1, CEP350, BARD1, EPRS1, RPL39L, EBAG9, MED12L, H2AC20, ZBTB5, TRNAU1AP, BCL6, RAPGEF5, SPDL1, POU2AF1, WDR74, MAD2L1, EIF4G3, CENPI, BOD1, SAXO6, MASTL, HAUS8, BMI1, GFOD2, H4C3, CCDC51, PTTG1, HAUS4, RMDN1, DTD2, UBR5, LYPLAL1, AP1S2, GDI2, ASPM, GSTZ1, IFT52, RPP40, PFDN6, CEP152, TRMT1L, PFN2, ANKRD46, PRUNE1, OR13A1, VEZT, MCM6, HAX1, HMMR, CCDC62, RMI1, UBE2Q1, RAD51C, ZNF280C, SGO2, DMAC1, BKGD, NUDCD2, PSRC1, DCUN1D5, NSMCE1, TCEA1, ZNF736, FOXRED1, OTUD3, CASP8AP2, CCDC138, TMEM156, ZFAND1, NCAPG, SRSF10, SLC25A17, GPATCH4, RRM1, AURKB, CLPX, UTP14A, ZWILCH, AUNIP, TPRKB, CUL4B, H2AC21, PRIM1, POLD3, SLC25A32, HSDL1, SORL1, RBAK, FKBP3, TMEM42, TADA1, SNRPD1, C17orf75, FBXO21, DCLRE1B, NSMAF, DTL, RAB3B, TMEM126B, TMPO, CKAP2, DONSON, RBMX, RMI2, ABCB7, C1QBP, KIF20A, CDCA7L, ATP5IF1, ST3GAL2, OXCT1, DUS4L, RAD21, EYA3, PM20D2, CAAP1, ARPC3, MMP20, AIMP2, CD83, RNF175, CENPH, NSF, ORC3, SFPQ, PLCG2, GET1, EIF3E, SF3A3, NUP107, MROH8, TMEM123, IARS2, CCT2, FCRL3, KIF4A, TTC21B, HDDC2, PDCD2L, RNGTT, CHIT1, NEK2, SLC25A33, FAAP24, DYNLT2, SNX5, TOX, EEF1E1, CLNS1A, HSF2, LSM14A, SPAG5, USP37, ESR2, CENPL, TARS2, PTEN, RBMX2, NOP9, MCTP2, CSE1L, RCCD1, EAPP, ARMC1, XRCC6, SMS, FBXO10, CLASP2, MDH1, PAX5, UBE2J1, API5, INTS8, ODF2, COPRS, MND1, SRSF3, DLAT, PELI1, CDC25A, NUDT17, POLE3, PEX3, HNRNPK, POP5, THAP9, POLE2, TNFRSF17, LHFPL2, ANKRD13A, ADSL, BPNT1, ARHGAP11A, SMIM19, NANOS1, RUVBL1, EEF1AKMT1, RAB30, ZNF738, VCF2, FAM220A, METTL23, TAF9, ZNF395, SPECC1L, SNRPE, SBNO1, MTBP, PARN, AURKA, RNF2, RPL12, RPL11, CD180, KIF18A, STMN1, CRLF3, BRWD1, KARS1, DSCC1, RGS8, SNRPD3, MCM4, RPS18, EARS2, CDC5L, IK, MIXL1, IPO7, FIRRM, GINS2, BLM, CEP170, MTHFD1L, RFC5, CLVS1, CNPY4, ZKSCAN7, HEATR1, RABEPK, CCDC18, NAE1, ESD, SDHAF3, CDCA7, FAM186B, DUT, MTREX, EIF2S3, ZCCHC17, PRPSAP2, AK2, HDHD2, RBM12, LTA4H, PRKRA, RBM8A, MFF, UBA2, PSME3IP1, CRYM, TXLNG, RRP15, CREBZF, NIT1, ITGB3BP, TTC32, IPO5, TRA2B, RPS15A, LIN9, SNAPIN, BUB1, UXT, PMS2, PJVK, LRRC34, USP28, JMJD1C, NEU3, MTCH2, DDX50, CFAP119, ZFAND6, USP6NL, HIVEP2, RANBP1, POLA1, CDK6, PRDX3, CHRNA1, C1orf74, RPL23A, PSMD4, PIGX, GNL3, CCNE2, BACH2, RSL1D1, PWP1, RFX5, ZBTB14, CKS2, ZW10, DNAJC9, CEP20, H1-5, DVL2, RNASEH2A, PRPF19, NR3C1, FBXO22, SAMD15, TCP1, METAP2, KLLN, EME1, PSMG1, SPRTN, RUMY4, IDE, RSL24D1, PHF6, HNRNPH2, FAM169A, ZNF664, CEP55, PCMTD2, RPP30, BEND3, ALKBH8, ACAT2, RSRC2, ELL3, CEP85, ATAD2, BCAS2, CCNB2, NDUFB5, CNR2, TMEM131L, ZNF782, BUB1B, TSLIG1, SSB, DCAF13, RPL10A, ZNF185, TPX2, RPL30, PIK3AP1, VBP1, VPS72, DYNLL1, STRBP, PCMT1, RPL35A, TOPBP1, NOL7, TMEM14B, MED30, MCTS1, MED20, CENPM, SLC25A3, ANAPC7, SMC1B, KIF11, SNRPG, KIF20B, PPP1CC, ADCK2, ZNF608, CETN3, KDM1A, HMGB2, RPL4, SHCBP1, TXNDC16, SNRNP40, LMNB1, RUMY1, OTUD6B, THYN1, HMGB3, FRG1, CCDC28A, CCT6A, NUP205, UPF3B, MIER3, HSPD1, RAD51B, USP10, SART3, LSM8, FAM216A, MAPK1, TCF4, METTL5, TAF12, CRHBP, COX20, STK17A, DEK, HOXA10, SRRD, ZFP1, SLC25A46, PRPF4, RPS20, REL, KRR1, UTP6, PINX1, NXPH4, ATOSA, LYPLA1, BTBD1, BRIP1, KATNA1, RBL1, SPC25, SMC3, CPSF3, TBCA, TIPRL, BCL11A, RPL7, WNT3, NIF3L1, MTA3, PDE6D, ZNHIT6, ZNF821, DENR, NPM1, TRAPPC6B, CKAP5, HAT1, SLBP, ACTR6, THAP12, CR2, ZNF367, TFB2M, PARPBP, ZNF100, MPHOSPH6, SGO1, RBBP8, ARL5B, CCT4, NUP37, ACSF3, MRPS27, RFWD3, KIAA0586, KLHL6, EZH1, SLIRP, G2E3, MSH6, EBNA1BP2, POLR2B, SRP9, UCHL5, MEF2B, CDK7, ACAP2, TMEM60, THEM4, POT1, HAUS1, NDUFAF6, HSPA8, INPP5B, PROCA1, EIF3M, TXLNB, MCOLN2, MTX1, TMEM107, MMS22L, CSKMT, MS4A1, RPA2, QSOX2, TTK, BRD7, SUPT16H, E2F1, YEATS4, NDUFA12, ASF1A, ANP32E, LNPEP, DNAJC10, BTN1A1, WDCP, OR6A2, CXCR5, DIMT1, NUP133, KREMEN2, FAM81A, MRTO4, COG8, PPP1R3F, BTK, TIFA, CCT8, HLA-DOB, SERPINA9, LSM5, TCEAL8, BRI3BP, TRMT6, CDC7, NUP93, PRKDC, SFR1, CHRNA10, XTBD1, NUP88, SFT2D1, ZNF92, CAMK2D, CD22, H2BC18, THAP5, DDHD1, PAICS, SLC25A13, SNU13, RACK1, ZNF215, GABARAPL2, TRAIP, SMIM26, ZNF681, RLIG1, ETAA1, NEIL1, HSD17B7, DLGAP5, FCRLB, CBX3, MRPL18, PSMD10, CAMP, DDX20, ILDR1, SAMD7, EIF3I, DDX28, MTERF3, SRSF2, IFT46, TDP1, TASOR2, SPIB, CNOT1, FEN1, HIRIP3, MMAB, ERH, SINHCAF, AGGF1, RPS12, NARS2, USF1, RGS13, RPA3, ARV1, DMC1, CBX2, CDC25C, PRKRIP1, RNF169, FANCA, ARL11, LRR1, RACGAP1, GTF2E2, ATAD5, DNAJC8, ZKSCAN2, H3C1, CFAP20DC, KIAA0040, FAM111B, RPL35, NUSAP1, TCL1A, THOC7, UBE2G1, ZSWIM3, ODC1, LRRC40, FIGNL1, TRMT5, CCT3, FCRLA, UBE2C, ST13, SS18, RUFY1, SMC2, LY86, OGFOD1, EML6, IL40, HMCES, VRK1, SSRP1, S100Z, TMEM223, WDR76, NEDD1, DPM1, POLR3C, CHCHD7, NDUFB1, WRNIP1, NAXE, RPS13, TMEM68, RALGPS2, RPL6, AKAP19, CACYBP, MSH2, BRCA2, FANCM, RTKN2, DIS3L, DHX40, RPS25, CFAP20, SLC9A7, PDK3, ATP5MF, PPIH, CEP19, ANGEL2, DCPH1, PPP1R8, DHFR, RASSF6, ESCO2, ISCA1, IKBIP, TSNAX, TIPIN, MRPL35, TOGARAM1, BCAS4, MTF2, RRM2B, MBD4, INTS14, CYB5R5, POTEA, RBM3, MME, ENY2, IPO9, GTF2H3, TRAPPC4, PUS7L, MARCKSL1, ARHGAP19, RFC3, BTAF1, ZCCHC8, DBF4, YME1L1, PBK, UTP20, RAB9A, CEP295, SWAP70, RPL23, XPO1, NDUFAF4, SAMTOR, CHEK2, CASD1, GINS1, BRIX1, ZNF860, GTF3C3, PDCD2, NUP35, FANCD2, POU2F1, DDX18, DARS1, KLHL14, NEMP1, INTS2, ANLN, ANKLE1, SYF2, TMEM69, DMD, DUSP11, CDK1, ZNF589, USP45, RMND5A, TRUB2, EAF2, KLHL12, ANP32A, SET, STK26, FANCL, NEK8, ZNF594, OSBPL10, HMGN2, CDC45, LSM3, METTL21A, SSBP1, HLA-DOA, RTN4IP1, MSI2, CDC20, PMF1, TBCE, POLA2, PLEKHF2, PEX11B, DESI2, RAD23B, OSER1, PTMA, NUDT21, C1D, RPL5, CAND1, PUS10, MAPK1IP1L, MECR, FBXO28, IFT56, SPMIP7, ALKBH1, STX7, CCNB1, DUSP28, ATXN10, PKNOX1, SMAD5, RITA1, RFC4, CCDC34, MRPS33, ABCB6, RPS27, KIAA1143, CUL3, RC3H2, GTF2A2, RBBP5, NUF2, STIL, GTF2H5, NLK, VTA1, GNPDA2, CETN2, FCF1, ZNF93, BLK, RFXANK, AFF2, COPS5, EIF2B1, MGME1, PAIP2, PMPCB, APPL1, LIPT2, KLHL24, PALB2, ZNF804A, GKAP1, SYK, ABI1, PNRC2, RAD51, EIF3L, KNTC1, SLC25A40, FCRL2, UBE2N, XXYLT1, MCM7, RAB3GAP2, KCNMB3, USP49, STAP1, RAD54B, TERF2IP, CUX1, SNAPC1, TMSB15B, ZPBP2, ALG10, RNASEH2C, TPR, TRIM59, GCSAM, MYEF2, GEMIN2, RAD17, HJURP, ACTL6A, KNL1, VMA21, IRAG2, OLA1, KIF24, RPAP3, NUDCD1, HSPA14, MRPS31, CLSPN, GGCT, RWDD4, CYP2U1, CDKN3, EEF1B2, NSL1, ZCCHC7, HLA-DMB, WDR3, RAN, TRUB1, GIT2, LYRM7, CBLL1, SIKE1, ENSA, PYCR2, UBXN2B, FDXACB1, LBR, POLR2K, OIP5, RBIS, DEPDC1, KBTBD8, NUCKS1, GINS3, CDK2, EXO1, NDC1, COMMD4, CHEK1, RUMY2, DHX9, SMIM20, RPL7A, RBM18, IFT20, MRPL51, TAF4B, PDK1, C5orf34, SF3B3, GATC, IMMP1L, WDR46, KIF2C, PAWR, THOC3, POMK, DRC10, LPXN, RPS17, BLOC1S6, ALDH5A1, ORC1, STIP1, PPIL1, SLC6A16, UBE2T, PRIM2, PSMB1, KIF22, KCNA3, RFC1, FARSB, PPP1R3E, HAUS5, DARS2, TEX10, CENPU, IQCB1, DKC1, RPS6, CPNE3, C9orf40, RMND1, CBX1, HNRNPR, NTPCR, KIF23, MRPS14, SYVN1, TRIAP1, EPM2A, ANAPC5, UTP25, SCAI, PRPS1, CD79B, LANCL1, THAP1, GLE1, HMGN1, NUBPL, ZNF789, PUS7, C1orf50, DDX55, AGL, ZNF430, ZGRF1, E2F5, TMEM209, TTF2, RPF2, KCNH8, HDAC1, FANCB, FANCI
